Paper: PMC3739804
Source: Rummagene, which extracts columns of genes from supplementary tables. Genes are given as human symbols even where the study used another organism, and not in the table's order.

Column: pone.0071460.s002.docx-0-Unnamed_0; pone.0071460.s004.docx-0-Unnamed_0; pone.0071460.s003.docx-0-Unnamed_0
Caption: for a number of cytokines (IL2, 4, 10, 15, TNFα, CCL11 and IFNγ (see **table S1**)  Number and percentage of sputum supernatant samples per cytokine (grouped according to smoking history) below the manufacturer’s recommended lower limit of detection. (DOCX)  Click here for additional data file
Genes (17): CCL11, CCL2, CCL3, CCL4, CCL5, CXCL10, CXCL8, CXCL9, IL10, IL13, IL15, IL17A, IL2, IL4, IL5, IL6, IL7
